Source: Rummagene, which extracts columns of genes from supplementary tables. Genes are given as human symbols even where the study used another organism, and not in the table's order.

Genes (29): FRK, YES1, TNK2, JAK3, STYK1, TYK2, PTK2, WEE1, FES, BMX, CSK, PTK2B, PEAK1, FER, JAK2, JAK1, ZAP70, FYN, LYN, FGR, SRC, DYRK1A, LCK, MATK, BLK, TNK1, TEC, SYK, BTK
Column: gb-2010-11-3-r29-S2.TXT--GENE_SYMBOL
Caption: collected 5'UTR features for these genes in each genome using RefSeq annotations (Additional file **2**)  Additional file 2Complete list of 5'UTR intron lengths for the human non-receptor tyrosine kinases and their orthologs in mouse and rat genomes. This file contains the RefSeq IDs and gene symbols for all human NRTKs and their mouse and rat orthologs. For all transcripts, 5'UTR intron lengths are given  Click here for file

Paper: PMC2864569
